Paper: PMC9708876
Source: Rummagene, which extracts columns of genes from supplementary tables. Genes are given as human symbols even where the study used another organism, and not in the table's order.

Column: Table2.XLSX-Sheet1-Pearson_correlation_analysis_of_m7G-related_genes_and_lncRNAs
Caption: Click here for additional data file
Genes (26): AGO2 CYFIP1 DCP2 DCPS EIF3D EIF4A1 EIF4E EIF4E1B EIF4E2 EIF4E3 EIF4G3 GEMIN5 IFIT5 LARP1 LSM1 METTL1 NCBP1 NCBP2 NCBP3 NSUN2 NUDT10 NUDT11 NUDT3 NUDT4B SNUPN WDR4
